Paper: PMC7775842
Source: Rummagene, which extracts columns of genes from supplementary tables. Genes are given as human symbols even where the study used another organism, and not in the table's order.

Column: 10875_2020_920_MOESM2_ESM.docx-0-Antibody
Caption: (Dako, Glostrup, Denmark) before washing in PBS. Monocyte populations have been determined based on CD**1**  (DOCX 20 kb)
Genes (16): FUT4, CD14, CD4, PTPRC, PDCD1, CEACAM8, CD19, CD33, CD8A, CD274, HAVCR2, NCAM1, SLC4A1, NCR1, IL3RA, CCR7
